Gene lists read by software from the paper's tables and supplementary files (Rummagene). Names were converted to human gene symbols, whatever the organism studied; row order is not kept.

Genes (5): ATM, BRCA1, BRCA2, KRAS, TP53
Column: v1.xml-Table_2-Germline_Variant; v1.xml-Table_3-Germline_Variant

Paper: PMC13606352
